Gene lists read by software from the paper's tables and supplementary files (Rummagene). Names were converted to human gene symbols, whatever the organism studied; row order is not kept.

Genes (6): ATP5PF F3 F7 F8 F5 F2
Column: sensors-22-08749.pdf-10-Label

Genes (8): C9 C6 C4A C12orf57 C3 C7 C5 C2
Column: sensors-22-08749.pdf-65-Label; sensors-22-08749.pdf-66-Label

Paper: PMC9692439
